Paper: PMC11165161
Gene lists read by software from the paper's tables and supplementary files (Rummagene). Names were converted to human gene symbols, whatever the organism studied; row order is not kept.

Column: szae022_suppl_supplementary_tables_s1-s3_figures_s1.pdf-4-Gene
Genes (7): SERPINF1, MITF, RPE65, TBP, TJP1, BEST1, RLBP1
